Paper: PMC7674641
Source: Rummagene, which extracts columns of genes from supplementary tables. Genes are given as human symbols even where the study used another organism, and not in the table's order.

Column: Table_1.xlsx-Hoja1-Protein_Name
Caption: Click here for additional data file
Genes (33): CDC42 ERAS HRAS NRAS PTP4A1 PTP4A2 RAB13 RAB18 RAB23 RAB27A RAB3A RAB3B RAB3D RAB4A RAB6A RAB7A RAB8A RAC1 RAC2 RAC3 RALA RALB RAP1A RAP1B RAP2A RAP2B RAP2C RHEB RHOA RHOB RHOC RHOD RHOH

Column: fonc-10-595034.nxml--Protein_Name
Caption: ICMT substrates are distributed among different families (**Table 1**)  List of prenylated proteins and ICMT substratesG protein-coupled receptor kinase 1 (GRK1)G protein subunit gamma transducin 1 (GNGT1/GNG1)G protein subunit gamma 2 (GNG2)Lamin B1 (LMNB1)Lamin A (LMNA)ERASHRASKRAS4AKRAS4BNRASRAB3BRAB3DRAB4ARAB6ARAB7ARAB8ARAB13RAB18RAB23RAB27ARALARALBRHEB1RHEB2RHOARHOBRHOCRHODRHOHCDC42RAC1RAC2RAC3Phosphodiesterase 6A (PDE6A/PDEα)Phosphodiesterase 6B (PDE6B/PDEβ)Lamin B2 (LMNB2)RAB3ARAP1ARAP1BSTK11/LKB1PTP4A1/PTPCAAX1PTP4A2/PTPCAAX2RAP2ARAP2BRAP2CPPP1R16B/TIMAP
Genes (31): CDC42 ERAS HRAS NRAS RAB13 RAB18 RAB23 RAB27A RAB3A RAB3B RAB3D RAB4A RAB6A RAB7A RAB8A RAC1 RAC2 RAC3 RALA RALB RAP1A RAP1B RAP2A RAP2B RAP2C RHEB RHOA RHOB RHOC RHOD RHOH
